Gene lists read by software from the paper's tables and supplementary files (Rummagene). Names were converted to human gene symbols, whatever the organism studied; row order is not kept.

Genes (12): EIF2AK2, GAPDH, IFIT1, IRF1, IRF3, IRF5, IRF7, IRF8, IRF9, MX1, SOCS1, SOCS3
Column: v1.xml-Table_1-Primer

Paper: PMC3082435
